Gene lists read by software from the paper's tables and supplementary files (Rummagene). Names were converted to human gene symbols, whatever the organism studied; row order is not kept.

Genes (18): ABL1, BRAF, CDK2, CHEK1, CSNK2A1, EIF4E, HSP90AA1, HSP90AB1, INS, IRAK4, KDR, MAPK10, MAPK14, PPARD, PRKACA, RXRA, SRC, TGFBR1
Column: OMCL2023-1117431.nxml--Gene_symbol
Caption: KEGG database analysis of the main related pathways of GBN involved in colon cancer (**Table 4**)  Potential target proteins related to the signaling pathways involved in GBNCDK2HSP90AA1ABL1INSMAPK14CSNK2A1PPARDPRKACAEIF4EHSP90AB1SRCIRAK4RXRACHEK1KDRTGFBR1MAPK10BRAF

Paper: PMC9836797
